Paper: PMC12540759
Gene lists read by software from the paper's tables and supplementary files (Rummagene). Names were converted to human gene symbols, whatever the organism studied; row order is not kept.

Column: 44276_2025_184_MOESM1_ESM.pdf-10-Unnamed_0
Genes (8): ID1, KRT1, KRT10, KRT3, KRT4, KRT5, KRT7, KRT9
